Paper: PMC10573262
Gene lists read by software from the paper's tables and supplementary files (Rummagene). Names were converted to human gene symbols, whatever the organism studied; row order is not kept.

Column: ijms-24-14764.nxml--Gene
Caption: The primers (Qiagen) used to evaluate gene expression are detailed in **Table 1**  Primers and protocol used for the Real-Time PCR assayGAPDHCOL1A1ALPLBGLAPSPARCCOX2iNOS2
Genes (6): ALPL, BGLAP, COL1A1, GAPDH, MT-CO2, SPARC
